Source: Rummagene, which extracts columns of genes from supplementary tables. Genes are given as human symbols even where the study used another organism, and not in the table's order.

Genes (2018): A2M A4GALT AAK1 AASS ABCA1 ABCA10 ABCA5 ABCA6 ABCA8 ABCA9 ABCB1 ABCC1 ABCC4 ABCC5 ABCC9 ABCD2 ABHD3 ABHD5 ABI3BP ABLIM1 ABLIM3 ABR ACACB ACAP2 ACER2 ACER3 ACKR3 ACO1 ACSL1 ACSL4 ACSS2 ACSS3 ACTB ACTG1 ACTN4 ACTR2 ACTR3 ACVR1C ADA2 ADAM10 ADAM12 ADAM33 ADAMTS1 ADAMTS12 ADAMTS16 ADAMTS5 ADAMTS9 ADAMTSL1 ADAMTSL3 ADAP2 ADARB2 ADCY4 ADCY5 ADCY7 ADD3 ADGRB3 ADGRD1 ADGRE2 ADGRE5 ADGRF5 ADGRG2 ADGRL2 ADGRL3 ADGRL4 ADH1B ADHFE1 ADIPOQ ADIPOR2 ADIRF ADK ADRA1A AFDN AFF2 AFF3 AGAP1 AGBL4 AGFG1 AGR2 AGTPBP1 AHI1 AHNAK AHR AIF1 AKAP10 AKAP12 AKAP13 AKNA AKR1C1 AKR1C2 AKT3 ALCAM ALDH1A2 ALDH1L1 ALDH2 ALOX5 ALPK3 ALS2 ANGPT1 ANGPTL4 ANK2 ANK3 ANKH ANKRD12 ANKRD27 ANKRD44 ANKS1A ANKS1B ANO2 ANO3 ANO6 ANTXR1 ANTXR2 ANXA1 ANXA2 ANXA4 AOAH AOC3 AOX1 AP1B1 AP1S2 AP1S3 AP2A2 APBA1 APBA2 APBB1IP APBB2 APOBEC3A APOL6 APOLD1 APP APPL2 AQP5 AQP7 ARAP2 ARAP3 ARGLU1 ARHGAP10 ARHGAP15 ARHGAP18 ARHGAP20 ARHGAP21 ARHGAP22 ARHGAP24 ARHGAP25 ARHGAP26 ARHGAP28 ARHGAP29 ARHGAP30 ARHGAP31 ARHGAP4 ARHGAP42 ARHGAP5 ARHGAP6 ARHGAP8 ARHGDIB ARHGEF10 ARHGEF10L ARHGEF18 ARHGEF28 ARHGEF3 ARHGEF6 ARID5A ARID5B ARL15 ARL6IP1 ARMC2 ARPC1B ARPC2 ARPC3 ARRB1 ARRB2 ARSB ASAH1 ASAP1 ASAP2 ASPH ATF6 ATF7IP ATG7 ATM ATOSA ATP10B ATP11A ATP13A4 ATP1A2 ATP1B3 ATP2A3 ATP2B1 ATP6V0A1 ATP6V0A2 ATP8A1 ATP8B1 ATP8B4 ATP9A ATRN ATXN1 AUTS2 AXL B2M B3GALT5 B4GALT5 BACE2 BACH1 BACH2 BAG1 BANK1 BARX2 BATF BAZ1A BAZ2B BBS9 BCAS1 BCAT1 BCKDHB BCL11B BCL2 BCL6 BCR BICC1 BIN2 BIRC3 BLNK BLVRB BMERB1 BMP2K BMP6 BMPER BMPR1A BMPR1B BMPR2 BMX BNC2 BOC BRINP3 BTD BTG1 BTG2 BTK BTN3A1 BTNL9 C14orf39 C19orf33 C1QA C1QB C1QTNF7 C1R C1S C1orf21 C2CD2 C2CD5 C3 C3AR1 C4BPB C6 C6orf132 C8orf34 C9orf72 CAB39 CAB39L CABLES1 CACHD1 CACNA1H CACNA2D1 CACNB4 CADM2 CADPS CADPS2 CALCRL CALD1 CAMK1D CAMK2D CAMK4 CAP2 CAPZB CARD11 CARD8 CARMIL1 CASP8 CAT CAV1 CAV2 CAVIN2 CBL CBLB CCDC141 CCDC170 CCDC178 CCDC200 CCDC80 CCDC85A CCDC88A CCDC88C CCDC91 CCL5 CCND3 CCNL1 CCSER1 CD14 CD163 CD163L1 CD2 CD200R1 CD22 CD226 CD247 CD248 CD28 CD34 CD36 CD4 CD44 CD48 CD52 CD53 CD55 CD59 CD63 CD69 CD74 CD82 CD83 CD84 CD86 CD9 CD93 CD96 CD99 CDC14A CDC42BPA CDC42SE2 CDH12 CDH13 CDH5 CDK14 CDK15 CDK17 CEACAM1 CEACAM6 CELF1 CELF2 CELF4 CEMIP2 CENPP CEP112 CEP85L CEPT1 CERS6 CFD CFH CFLAR CHD7 CHD9 CHKA CHL1 CHN1 CHRM3 CHST11 CHST15 CHSY1 CHSY3 CIDEA CIDEC CIITA CLDN10 CLDN5 CLDN7 CLEC12A CLEC14A CLEC1A CLEC2D CLEC4E CLEC7A CLIC4 CLMP CLN8 CLTC CLU CMIP CMKLR1 CMTM7 CMTM8 CNKSR3 CNOT6L CNST CNTLN CNTN1 CNTN4 CNTN6 CNTNAP3 CNTNAP3B CNTRL COBLL1 COL12A1 COL15A1 COL1A1 COL1A2 COL24A1 COL25A1 COL3A1 COL4A1 COL4A2 COL5A1 COL5A2 COL6A1 COL6A2 COL6A3 COL8A1 COLEC12 COLGALT1 COMMD10 COP1 CORO1A COTL1 COXFA4L3 CP CPA3 CPAMD8 CPE CPEB4 CPED1 CPM CPNE4 CPNE8 CPPED1 CPQ CPVL CPXM2 CR1 CREB5 CREM CRIM1 CRIP1 CRYBG1 CRYBG3 CSAD CSF1R CSF2RA CSF3R CSGALNACT1 CSGALNACT2 CSMD1 CST3 CTDSPL CTH CTIF CTNNBL1 CTNND1 CTSB CTSC CTSG CTSS CTTNBP2 CTTNBP2NL CUX1 CXADR CXCL14 CXCL17 CXCL2 CXCR4 CYB5A CYBA CYBB CYFIP2 CYP1B1 CYRIA CYRIB CYTH1 CYTH4 CYTIP CYYR1 DAAM1 DAAM2 DAB2 DACH1 DAPK1 DAPK2 DCLK1 DCN DDR2 DDX60L DENND1A DENND1B DENND2A DENND3 DENND4C DENND5B DEPP1 DEPTOR DGKD DGKE DGKI DHRS3 DIAPH1 DIP2B DIP2C DIPK2B DISC1 DISP1 DKK2 DLC1 DLG2 DMD DMXL2 DNAAF9 DNAJC5 DNM1 DNM2 DNM3 DNMT3A DOCK1 DOCK10 DOCK11 DOCK2 DOCK4 DOCK5 DOCK8 DOCK9 DOP1B DPH6 DPYD DPYSL2 DPYSL3 DRAM2 DSP DST DTNA DTNB DUSP1 DYNC2H1 EBF1 EBF2 EBF3 ECHDC1 ECHDC2 ECSCR EDA EDN1 EEF1A1 EEPD1 EFEMP1 EFHD2 EFNA5 EFNB2 EGFL7 EGFR EGR1 EHBP1 EHD4 EHF EIF4G3 ELF1 ELF3 ELK3 ELL ELL2 ELMO1 ELMOD3 ELN ELOVL5 EMB EMC3 EMCN EMILIN2 EML4 EMP1 EMP2 EMP3 ENPP2 ENPP3 ENPP6 ENTPD1 EPAS1 EPB41 EPB41L1 EPB41L2 EPB41L3 EPB41L4A EPHA3 EPHA4 EPHA6 EPS15 EPS8 EPSTI1 ERBB4 ERG ERO1B ERV3-1 ESR1 ESR2 ESRRG ETNK1 ETS1 ETS2 ETV5 ETV6 EVA1C EVI5 EVL EXOC6 EXOC6B EXT1 EXTL3 EYA1 EYA2 EYA4 EZR F13A1 F3 F8 FABP4 FAM107A FAM13A FAM171A1 FAM20A FAM227B FAM241A FAM53B FAT4 FAU FBLIM1 FBLN1 FBLN2 FBN1 FBXL2 FBXL7 FBXO11 FBXW7 FCGR2A FCGR2B FCGR3A FCGRT FCHO2 FCHSD2 FCN1 FER FERMT2 FGD2 FGD3 FGD4 FGF1 FGF10 FGF13 FGF14 FGF7 FGFR1 FGFR2 FGL2 FGR FHIP1A FHIT FHL1 FHOD3 FIGN FILIP1 FILIP1L FKBP15 FKBP5 FLI1 FLNA FLNB FLRT2 FLT1 FMN1 FMNL1 FMNL2 FMO2 FN1 FNBP1 FNBP1L FNDC3B FNIP2 FOS FOSB FOXK2 FOXN2 FOXN3 FOXO1 FOXO3 FOXP1 FOXP2 FPR3 FREM1 FRK FRMD3 FRMD4A FRMD4B FRY FRYL FSTL1 FTH1 FTL FXYD3 FYB1 FYN FZD4 G0S2 GAB2 GABRB2 GABRE GABRP GALNT12 GALNT15 GALNT18 GAREM1 GARRE1 GAS1 GAS2L3 GAS6 GAS7 GASK1B GATA2 GBE1 GCNT1 GFOD1 GFPT2 GFRA2 GHR GIMAP7 GIMAP8 GIPC2 GJA5 GLDN GLI2 GLI3 GLIS1 GLIS3 GLRX GLT1D1 GMDS GMFG GNA13 GNA14 GNAI1 GNAQ GNAS GNB1 GNG2 GNLY GNPTAB GOLGA4 GPAM GPAT3 GPC6 GPCPD1 GPD1 GPHN GPM6A GPNMB GPR137B GPR155 GPR34 GPRIN3 GPSM2 GPX4 GRAMD1B GRAP2 GRB10 GRB2 GRHL2 GRID2 GRIK2 GRIP1 GRK3 GRK5 GSAP GSE1 GSN GSTP1 GTF2I GUCY1A1 GUCY1A2 GULP1 GYG2 GZMA H3-3A HACD2 HADH HBA1 HBA2 HBB HCK HCLS1 HCST HDAC7 HDAC9 HDC HDGFL3 HEBP2 HECTD2 HECW2 HEG1 HERC1 HIBCH HIF1A HIF3A HIP1 HIPK2 HIPK3 HIVEP3 HK2 HLA-A HLA-B HLA-C HLA-DPA1 HLA-DPB1 HLA-DRA HLA-DRB1 HLA-E HLA-F HMCN1 HNMT HOMER2 HOOK2 HOPX HPCAL1 HPGD HPGDS HRH1 HS2ST1 HS6ST1 HS6ST3 HSDL2 HSPB1 HSPBAP1 HSPG2 HTR4 ICA1 ID1 IFI16 IFI27 IFI30 IFI44L IFITM10 IFITM3 IFNAR2 IFNGR1 IGF1 IGF1R IGFBP3 IGFBP5 IGFBP6 IGFBP7 IKZF1 IKZF2 IKZF3 IL10RA IL12RB2 IL17RA IL18R1 IL1R1 IL1RN IL2RA IL33 IL33R IL7R IMMP2L INPP4A INPP4B INPP5D INSR INSYN2B INTS6L INTU IPCEF1 IQGAP1 IQGAP2 IQSEC1 IRAG2 IRAK3 IRS2 ITGA11 ITGA4 ITGA6 ITGA7 ITGA9 ITGAL ITGAM ITGAX ITGB1 ITGB2 ITGB5 ITGBL1 ITIH5 ITK ITLN1 ITM2A ITM2B ITPR1 ITPR2 ITSN1 IVNS1ABP JAK1 JAK2 JAM2 JAML JARID2 JCAD JMJD1C JUN KALRN KANK1 KANSL1 KAZN KCNAB2 KCNB2 KCNIP2 KCNMA1 KCNQ1 KCNQ5 KCNT2 KCTD12 KCTD8 KDM2B KDM7A KHDRBS2 KIAA0408 KIAA1217 KIAA1549 KIF13B KIF21A KIF26B KIRREL1 KIT KLB KLF12 KLF2 KLF5 KLF7 KLHL13 KLHL23 KLHL29 KLRD1 KLRF1 KLRK1 KRT13 KRT15 KRT19 KRT4 KYNU L3MBTL4 LAMA2 LAMA3 LAMA4 LAMB1 LAMC1 LAPTM5 LARGE1 LAX1 LCN2 LCORL LCP1 LCP2 LDB2 LDLR LDLRAD3 LDLRAD4 LEF1 LEPR LGALS1 LGALS3 LGMN LGR4 LHFPL6 LIFR LILRB2 LILRB5 LIMA1 LIMCH1 LIMD1 LIMS1 LIMS2 LINC02798 LINGO2 LIPE LITAF LMCD1 LMO2 LMO3 LMO4 LMO7 LMX1A LNX1 LPAR1 LPAR6 LPL LRFN5 LRIG1 LRMDA LRP1 LRP1B LRRC8B LRRFIP1 LRRK1 LRRK2 LSAMP LSP1 LST1 LTBP1 LTBP4 LVRN LY96 LYN LYPD2 LYPLAL1 LYST LYVE1 LYZ MACC1 MACF1 MACROD2 MACROH2A1 MACROH2A2 MAF MAFB MAGI1 MAGI2 MAGI3 MAMDC2 MAML2 MAML3 MAN1A1 MANBA MAOA MAOB MAP2 MAP2K1 MAP2K6 MAP3K1 MAP3K3 MAP3K8 MAP4 MAP4K3 MAPK10 MARCKS MARCO MARK1 MAST4 MBNL1 MBP MCC MCCC1 MCOLN1 MCTP1 MCTP2 MCUB MDFIC MDGA2 ME1 ME2 ME3 MECOM MED12L MED13L MEF2A MEF2C MEGF11 MEGF9 MEIS1 MEIS2 MEOX2 MERTK MEST MFAP5 MFHAS1 MFSD1 MGAT1 MGAT4A MGAT4C MGAT5 MGP MGST1 MICAL2 MID1 MIPOL1 MIS18BP1 MITF MKNK1 MLPH MLXIPL MMP16 MMRN1 MMRN2 MNDA MOB3B MPDZ MPP7 MPPED2 MPZL2 MRC1 MRC2 MREG MRTFA MRTFB MS4A2 MS4A4A MS4A4E MS4A6A MS4A7 MSH3 MSI2 MSMB MSR1 MSRA MSRB3 MT-ATP6 MT-ATP8 MT-CO1 MT-CO2 MT-CO3 MT-CYB MT-ND1 MT-ND2 MT-ND3 MT-ND4 MT-ND4L MT-ND5 MT-ND6 MTHFD1L MTSS1 MTUS1 MUC1 MUC16 MUC20 MUC4 MVB12B MYBL1 MYCBP2 MYCT1 MYH14 MYH9 MYLK MYO10 MYO1D MYO1E MYO1F MYO5A MYO5B MYO5C MYO9A MYO9B MYOM1 MYPN MYRIP NAALADL2 NAIP NALF1 NAMPT NASP NAV1 NAV2 NAV3 NBEA NBEAL1 NCALD NCAM2 NCF2 NCK2 NCKAP1 NCKAP1L NCKAP5 NCOA3 NCOA7 NCOR2 NDRG1 NDST2 NEBL NECAB1 NECTIN3 NEDD9 NEGR1 NEK10 NFAT5 NFATC2 NFATC3 NFIA NFIB NFKBIZ NHS NHSL1 NIBAN1 NIBAN2 NID1 NKAIN2 NKG7 NLGN1 NLK NLN NLRC5 NLRP1 NLRP3 NNMT NOS1AP NOSTRIN NOTCH4 NOVA1 NOX4 NPAS3 NPL NPR3 NR5A2 NRIP1 NRP1 NRP2 NRXN3 NT5DC1 NT5E NTM NTN1 NTN4 NTRK2 NTRK3 NUAK1 NUP210 NXN OGA OGDH OGN OLFML2A OMD OPRM1 OSBPL10 OSBPL11 OSBPL1A OSBPL3 OSBPL8 OSMR OSR2 OSTF1 OTULINL P2RX1 P2RY14 P2RY8 PABPC1 PACS1 PAG1 PAK3 PALLD PALM2AKAP2 PALMD PAM PAN3 PAPSS2 PAQR3 PARD3 PARD3B PARP14 PARP4 PARP8 PARVA PARVB PATJ PAX6 PBX1 PBX3 PC PCCA PCDH11X PCDH17 PCDH7 PCDH9 PCED1B PCK1 PCNX1 PCNX2 PCOLCE2 PCSK5 PCSK6 PDCD4 PDE3A PDE3B PDE4B PDE4D PDE5A PDE7A PDE7B PDGFC PDGFD PDGFRA PDK4 PDLIM1 PDLIM5 PDZD2 PDZRN3 PDZRN4 PEAK1 PECAM1 PECR PELI1 PEPD PERP PFKFB1 PFKFB3 PFN1 PGM5 PHACTR1 PHACTR2 PHKB PHLDB1 PHLDB2 PHTF2 PI16 PIAS1 PIAS2 PICALM PID1 PIEZO2 PIGR PIGX PIK3AP1 PIK3C2B PIK3CD PIK3R1 PIK3R3 PIK3R5 PIK3R6 PIP4K2A PITPNC1 PKP4 PLA2G2A PLAAT3 PLAC8 PLAC9 PLAT PLCB1 PLCB4 PLCG2 PLCL1 PLCL2 PLD1 PLEK PLEKHA1 PLEKHA2 PLEKHA5 PLEKHG1 PLEKHG5 PLIN1 PLIN2 PLIN4 PLIN5 PLOD2 PLPP1 PLPP3 PLSCR1 PLSCR4 PLTP PLXDC2 PLXNA2 PLXNA4 PLXND1 PMP22 PNPLA2 PODN PODXL POSTN POU2F2 POU6F2 PPARG PPFIBP1 PPM1B PPM1H PPM1L PPP1R12B PPP1R13B PPP1R16B PPP1R9A PPP2R1B PPP2R5A PPP2R5C PPP3R1 PRAG1 PRDM5 PRDX6 PRELID2 PREX1 PREX2 PRF1 PRG4 PRICKLE1 PRICKLE2 PRKAG2 PRKAR2B PRKCA PRKCB PRKCH PRKCQ PRKD1 PRKG1 PRKN PRKX PRMT2 PROCR PRRX1 PRSS23 PRXL2A PSAP PSCA PSD3 PSMA1 PSTPIP2 PTEN PTGER3 PTGIS PTHLH PTK2 PTK2B PTMA PTPN13 PTPN14 PTPN22 PTPRB PTPRC PTPRD PTPRE PTPRF PTPRG PTPRJ PTPRK PTPRM PTPRR PTPRS PXDN PXDNL PXN PYHIN1 PZP QKI RAB1A RAB20 RAB27A RAB27B RAB31 RAB44 RABGAP1L RALGAPA2 RAP1B RAP1GAP2 RAPGEF1 RAPGEF2 RAPGEF4 RAPGEF5 RAPH1 RARRES1 RASA2 RASA3 RASAL2 RASGEF1B RASGRF2 RASGRP1 RASSF3 RASSF4 RASSF8 RB1 RBFOX2 RBM47 RBMS1 RBMS3 RBPJ RBPMS RCAN1 RCAN2 RCN3 RCSD1 RDH5 RDX RECK REL RELL1 RERE RERG RESF1 RETSAT REV3L RGL1 RGS13 RGS3 RGS6 RHBDF2 RHEX RHOB RHOBTB3 RHOH RIN2 RIN3 RIPOR2 RNASE1 RNASET2 RNF111 RNF125 RNF13 RNF130 RNF135 RNF144B RNF149 RNF150 RNF213 RNF220 RNLS ROBO1 ROCK1 ROCK2 ROR1 RORA RPH3AL RPL10 RPL11 RPL13 RPL13A RPL14 RPL18 RPL19 RPL21 RPL26 RPL27A RPL28 RPL29 RPL3 RPL30 RPL32 RPL34 RPL37A RPL39 RPL41 RPL6 RPL7A RPL8 RPLP1 RPS11 RPS12 RPS14 RPS15 RPS15A RPS16 RPS18 RPS19 RPS2 RPS21 RPS23 RPS24 RPS27 RPS27A RPS28 RPS29 RPS3 RPS3A RPS4X RPS6KA2 RPS6KA3 RPS6KA5 RPS9 RREB1 RSPO2 RTN1 RTN3 RTN4 RUBCNL RUNX1 RUNX1T1 RUNX2 RUNX3 RYR1 RYR3 S100A10 S100A11 S100A4 S100A6 S100A8 S100A9 S100Z SAMD12 SAMD3 SAMD4A SAMHD1 SAMSN1 SARAF SASH1 SAT1 SCARA5 SCARB1 SCEL SCGB3A1 SCLT1 SCMH1 SCML4 SCN9A SDC2 SDK1 SEC14L1 SELENOP SELENOW SELL SEMA3A SEMA3C SEMA3D SEMA3E SEMA4D SEMA6A SEPTIN11 SEPTIN6 SERINC5 SERPINA1 SERPINB1 SERPING1 SESN1 SESTD1 SETBP1 SFMBT2 SFRP2 SFRP4 SGCD SGCG SGCZ SGK1 SGK3 SGMS1 SH2B3 SH3BGRL SH3BGRL3 SH3D19 SH3KBP1 SH3PXD2B SH3RF1 SH3RF2 SH3RF3 SHANK3 SHISA6 SHMT1 SHROOM4 SHTN1 SIGLEC1 SIGLEC6 SIK2 SIK3 SIPA1L1 SIRPB2 SKAP1 SKAP2 SLA SLAMF6 SLC11A1 SLC12A2 SLC14A2 SLC16A10 SLC16A7 SLC18A2 SLC18B1 SLC19A2 SLC19A3 SLC1A3 SLC22A23 SLC24A3 SLC25A25 SLC2A13 SLC2A9 SLC34A2 SLC35D4 SLC36A1 SLC38A1 SLC38A2 SLC38A6 SLC39A11 SLC40A1 SLC41A2 SLC43A2 SLC44A1 SLC44A5 SLC49A4 SLC4A4 SLC60A2 SLC6A14 SLC7A6 SLC7A6OS SLC7A8 SLC8A1 SLC8A3 SLC9A9 SLCO2B1 SLCO3A1 SLFN12L SLIT2 SLIT3 SLPI SLTM SMAD3 SMAP2 SMCHD1 SMG6 SMIM3 SMOC1 SMURF2 SMYD3 SNCA SND1 SNED1 SNRK SNTG2 SNX10 SNX13 SNX2 SNX24 SNX29 SNX6 SNX8 SNX9 SOBP SORBS1 SORBS2 SORL1 SORT1 SOS1 SOX5 SOX6 SP100 SP110 SPAG17 SPARC SPARCL1 SPATS2L SPECC1 SPI1 SPIDR SPINT2 SPOCK1 SPON1 SPRED1 SPSB1 SPTAN1 SPTBN1 SPTLC2 SRGAP1 SRGAP2 SRGAP2B SRGAP2C SRGAP3 SRGN SRPX2 SSBP2 SSH1 SSH2 ST3GAL1 ST6GAL1 ST6GALNAC3 ST8SIA1 ST8SIA4 ST8SIA6 STAB1 STARD13 STARD9 STAT3 STAT4 STEAP4 STK10 STK17B STK3 STK32B STK38 STK38L STK39 STK4 STOM STON2 STOX2 STX11 STX3 STX7 STXBP5 STXBP6 SUGCT SULF1 SUSD6 SV2B SVEP1 SVIL SWAP70 SYAP1 SYK SYN3 SYNE1 SYNE2 SYNE3 SYNPO SYNPO2 SYT1 SYTL2 SYTL3 TACC1 TACC2 TACR1 TACSTD2 TANC1 TANK TAOK3 TBC1D1 TBC1D12 TBC1D14 TBC1D16 TBC1D22A TBC1D2B TBC1D4 TBC1D5 TBC1D8 TBC1D9 TBX15 TBXAS1 TC2N TCF12 TCF4 TCF7L1 TCF7L2 TEAD1 TEC TEK TENM3 TENM4 TENT2 TENT5A TESK2 TESPA1 TET3 TFEC TFPI TFRC TG TGFBI TGFBR2 TGFBR3 TGM2 THEMIS THEMIS2 THRB THSD4 THSD7A TIAM1 TIE1 TIMP2 TIMP3 TJP1 TLE1 TLE4 TLN2 TLR1 TLR2 TLR4 TM4SF1 TMC5 TMC8 TMCC1 TMEM106A TMEM108 TMEM131L TMEM132C TMEM135 TMEM154 TMEM164 TMPRSS4 TMSB10 TMSB4X TMTC1 TMTC2 TNFAIP2 TNFAIP8 TNFRSF10D TNFRSF1B TNFRSF21 TNFRSF25 TNIK TNRC18 TNRC6A TNS1 TNS3 TNXB TOX TP63 TPCN1 TPK1 TPM1 TPO TPRG1 TPSAB1 TPSB2 TPST1 TPT1 TRA2B TRAF3IP3 TRAK1 TRAPPC9 TRARG1 TRDN TRERF1 TRHDE TRIM14 TRIM2 TRIM24 TRIO TRPC1 TRPM2 TRPS1 TSC22D3 TSHZ2 TSPAN15 TSPAN5 TSPAN7 TSPAN9 TTC28 TTC39B TTC39C TTC7B TTL TTN TTYH3 TUSC3 TUT7 TWIST2 TXK TXNIP TYMP TYROBP UACA UAP1 UBAC2 UBASH3B UBE2E2 UBE2W UGGT2 UGP2 UNC13C UNC5C UPK3BL1 USP15 USP3 USP33 USP36 USP4 USP53 USP54 UST UTRN UVRAG VAV1 VAV3 VCAN VCL VEGFC VIM VIT VKORC1L1 VMP1 VOPP1 VPS13B VPS13C VPS37B VPS8 VSIG4 VTCN1 VWA5A VWC2 VWF WARS1 WASF2 WASHC4 WDFY2 WDFY3 WDFY4 WDPCP WDR26 WDR36 WDR70 WDR93 WFDC2 WIPF1 WLS WNK1 WNK2 WWC2 WWOX WWP1 WWTR1 XAF1 XKR6 XPO6 XYLT1 YAP1 YBX3 YWHAG YWHAZ ZBTB16 ZBTB20 ZBTB46 ZC3HAV1 ZCCHC2 ZDHHC14 ZDHHC20 ZEB1 ZEB2 ZFAND3 ZFAND5 ZFHX3 ZFHX4 ZFP36L1 ZFP36L2 ZFPM2 ZFYVE16 ZHX3 ZNF117 ZNF331 ZNF366 ZNF385B ZNF385D ZNF423 ZNF521 ZNF608 ZNF609 ZNF644 ZNF704 ZNF710 ZNF831 ZNRF1 ZNRF2 ZSWIM6
Column: jciinsight-9-182352-s094.xlsx-Table_S2-gene

Genes (1351): AAMDC ABCA1 ABCA10 ABCA6 ABCA8 ABCA9 ABCC1 ABCC5 ABHD5 ABLIM3 ABTB3 ACACB ACKR3 ACSL1 ACSL4 ACSS3 ACTB ACTG1 ACTR2 ADA2 ADAM17 ADAM9 ADAMTS16 ADAMTS2 ADAMTS5 ADAMTS9 ADAMTSL1 ADAMTSL3 ADAP2 ADCY5 ADCY7 ADD1 ADD3 ADGRB3 ADGRD1 ADGRE2 ADGRE5 ADGRG6 ADI1 ADIPOQ AFF1 AFF4 AGAP1 AGPS AGTPBP1 AHNAK AIF1 AKAP10 AKAP13 AKNA AKT3 ALDH1A1 ALDH1A2 ALOX5 ANK2 ANK3 ANKRD44 ANXA1 ANXA2 ANXA4 ANXA5 AOAH AOX1 AP2A2 APBA1 APBA2 APBB1IP APLP2 APOBEC3A APOD APPL1 APPL2 AQP7 AQP9 ARAP2 ARGLU1 ARHGAP10 ARHGAP12 ARHGAP15 ARHGAP17 ARHGAP18 ARHGAP21 ARHGAP24 ARHGAP26 ARHGAP29 ARHGAP5 ARHGAP6 ARHGAP8 ARHGDIB ARHGEF10 ARHGEF10L ARHGEF12 ARHGEF18 ARHGEF37 ARID5B ARL15 ARL17B ARNT ARRB1 ARRDC3 ASAP1 ASAP2 ASTN2 ATF7IP2 ATG16L2 ATG7 ATOSA ATP10A ATP11B ATP1A1 ATP1B1 ATP1B3 ATP2B1 ATP6V1B2 ATP8A1 ATP8B4 ATRN ATRNL1 AUTS2 AXL AZI2 B2M B4GALT1 B4GALT5 BACH1 BACH2 BANK1 BASP1 BBS9 BCAR3 BCAT1 BCL11B BCL2 BCL6 BIN2 BIRC3 BLNK BLVRA BLVRB BMP2K BMPR1A BMPR1B BNC2 BRI3 BTG1 C1QA C1QB C1QC C1R C1S C1orf162 C2CD5 C4BPB C5AR1 C5AR2 C8orf34 CABLES1 CACNA2D1 CACNA2D3 CADM2 CADPS2 CALD1 CALU CAMK1D CAMK2D CAMK4 CAPN2 CARD11 CARMIL1 CASP8 CASS4 CAVIN1 CBLB CBR4 CC2D2A CCDC102B CCDC141 CCDC144A CCDC152 CCDC170 CCDC171 CCDC50 CCDC69 CCDC80 CCDC88C CCL4 CCL5 CCN1 CCN2 CCND3 CCNH CCNL1 CCR7 CD163 CD2 CD200R1 CD226 CD247 CD248 CD300E CD34 CD36 CD37 CD3D CD3E CD44 CD48 CD52 CD53 CD59 CD63 CD74 CD81 CD83 CD86 CD93 CD96 CD99 CDC14A CDC42BPA CDC42SE2 CDH18 CDH23 CEBPB CEBPD CELF2 CELF4 CEMIP2 CENPP CFB CFD CFH CFLAR CHD1 CHKA CHL1 CHPT1 CHRDL1 CHRM3 CHST11 CHSY1 CHSY3 CIITA CLEC12A CLEC2D CLEC4E CLEC7A CLMN CLMP CLTC CMIP CMKLR1 CMTM6 CNOT6L CNTLN CNTN1 CNTN4 CNTN5 CNTN6 CNTRL COL12A1 COL1A1 COL1A2 COL3A1 COL4A1 COL4A2 COL5A1 COL6A1 COL6A2 COL6A3 COLEC12 COLGALT1 CORO1A COTL1 COX6C CP CPD CPE CPED1 CPNE8 CPPED1 CPVL CREG1 CREM CRIP1 CRYBG1 CSF1R CSF3R CSGALNACT1 CSGALNACT2 CST3 CTDSPL CTNNB1 CTNND1 CTNND2 CTSC CTSL CTSS CTTNBP2 CUEDC1 CUX1 CXCL12 CXCL14 CXCR4 CYBA CYBB CYBRD1 CYFIP1 CYFIP2 CYLD CYP1B1 CYRIA CYRIB CYTH4 CYTIP DAAM2 DAB2 DACH1 DAPK1 DBN1 DCAF6 DCBLD2 DCLK1 DCN DDR2 DDX21 DDX3X DENND4A DENND4C DERA DGKA DGKD DIP2B DIP2C DIPK1A DISP1 DKK2 DLC1 DLGAP4 DMD DMXL2 DNAAF9 DNM1 DNM3 DNMT3A DOCK1 DOCK10 DOCK11 DOCK4 DOCK5 DOCK7 DOCK8 DPH6 DPYD DPYSL2 DRAM1 DSCAML1 DST DTNA DUSP1 DYSF EBF2 EBF3 ECHDC2 EDA EEA1 EEF2K EEPD1 EFEMP1 EGFR EGR1 EHD4 EID1 EIF4G3 ELF1 ELF2 ELL2 ELMOD3 ELN ELOVL5 ELOVL6 EMB EML4 EMP3 ENPP6 ENTPD1 EPAS1 EPB41 EPB41L1 EPB41L2 EPHA3 EPHB1 EPS15 EPS8 EPSTI1 ERAP2 ERN1 ERO1B ESRRG ESYT2 ETF1 ETNK1 ETS1 ETS2 ETV6 EVI2B EVI5 EXOC6B EYA1 EYA2 EYA4 EZR F13A1 FABP4 FAM107B FAM110B FAM114A1 FAM13A FAM171A1 FAM20A FAT4 FAXDC2 FBLN1 FBLN2 FBN1 FBXL7 FBXW7 FCGR2A FCGR2B FCGR3A FCGR3B FCGRT FCHO2 FCHSD2 FCMR FCN1 FER FEZ2 FGD4 FGD5 FGD6 FGF10 FGF13 FGF14 FGFR1 FGL2 FGR FHIT FHOD3 FILIP1L FIRRM FKBP5 FKBP9 FLRT2 FLVCR2 FMNL1 FMO2 FNDC3B FNIP2 FOLR2 FOS FOSB FOSL2 FOXK2 FOXN2 FOXO1 FOXO3 FOXP1 FOXP2 FPGT FPR1 FRK FRMD3 FRMD4A FRMD4B FSTL1 FTH1 FTL FYB1 FYN GAB2 GABRB2 GALNT12 GALNT15 GAS2L3 GAS6 GAS7 GCA GCNT1 GFOD1 GHR GIMAP7 GJA1 GK GLI3 GLIS3 GLT1D1 GMFG GNA13 GNG12 GNG2 GNLY GOLGA4 GOLIM4 GPAM GPC6 GPCPD1 GPNMB GPR137B GPR183 GPR34 GPRC5B GPRIN3 GPSM2 GPX4 GRID1 GRIK2 GRK5 GSN GTF2B GUCY1A2 GULP1 GYG2 GYPC H3-3A HBA1 HBA2 HBB HCLS1 HCST HDAC7 HDAC9 HEATR5A HECA HECTD2 HERC2 HERPUD1 HIF1A HIP1 HIPK2 HIPK3 HLA-A HLA-B HLA-C HLA-DPA1 HLA-DPB1 HLA-DQA1 HLA-DRA HLA-DRB1 HLA-E HLA-F HNMT HNRNPA2B1 HNRNPU HPGDS HRH1 HRH2 HS6ST3 HTRA1 ICA1 IFITM2 IFITM3 IFNGR1 IFRD1 IGF1 IGF1R IGFBP5 IGFBP6 IKZF1 IKZF3 IL12RB2 IL13RA1 IL15 IL17RA IL17RD IL1R2 IL1RAP IL2RA IL6ST IL7R INPP4B INPP5D INSIG1 INSR INSYN2B IPCEF1 IQCK IRAK3 IRS2 ISLR ITGA11 ITGA4 ITGAL ITGAV ITGAX ITGB2 ITGB5 ITGBL1 ITK ITLN1 ITM2A ITPR1 ITSN1 IVNS1ABP JAG1 JAK3 JAML JARID2 JDP2 JUN JUNB KANK1 KANK2 KANSL1 KAT6A KAZN KCNB2 KCND2 KCNE1 KCNIP4 KCNJ15 KCNMA1 KCNQ5 KCNT2 KDM5D KDM6A KIAA0513 KLC1 KLF12 KLF2 KLF6 KLF7 KLF9 KLHL13 KLHL2 KLHL29 KLHL5 KLHL8 KLRD1 KLRF1 KYNU LAMA2 LAMA4 LAPTM4A LAPTM5 LARGE1 LCP1 LDLR LDLRAD3 LEF1 LEPR LEPROTL1 LGALS1 LGALS3 LGMN LHFPL6 LILRB2 LILRB3 LILRB5 LIMA1 LIMCH1 LIMD2 LIMS1 LINC02798 LITAF LMO3 LMX1A LPAR1 LPL LPP LRFN5 LRIG1 LRMDA LRP1B LRRC8D LRRFIP1 LRRK1 LRRK2 LSAMP LST1 LTB LTBP1 LTBP2 LTBP4 LTC4S LUM LVRN LY75 LYN LYST LYVE1 LYZ MAF MAFB MAGI1 MAMDC2 MAML2 MAML3 MAN1A1 MAN1C1 MAOA MAP2K1 MAP3K5 MAP3K8 MAPK1 MARCKS MARCO MBNL1 MBOAT7 MCC MCL1 MCOLN1 MCTP2 MDFIC MDGA2 ME1 MEDAG MEF2A MEGF9 MFAP5 MFHAS1 MFSD1 MGLL MGST1 MGST3 MICAL2 MICOS10 MIS18BP1 MITF MKNK1 MLLT10 MME MMP16 MMP2 MNDA MPP7 MPPED2 MRC1 MRC2 MS4A4A MS4A4E MSI2 MT-ATP6 MT-ATP8 MT-CO1 MT-CO2 MT-CO3 MT-CYB MT-ND1 MT-ND2 MT-ND3 MT-ND4 MT-ND4L MT-ND5 MT-ND6 MTSS1 MUSK MVB12B MX2 MXD1 MXRA8 MYBL1 MYCBP2 MYH9 MYL12B MYO1B MYO1F MYO5A MYO5B MYO9A MYOF MYPN NAALADL2 NABP1 NAMPT NAV1 NAV2 NAV3 NBEA NBEAL1 NBL1 NBPF1 NCALD NCAM2 NCF1 NCF2 NCKAP1 NCKAP5 NCOA7 NDEL1 NEBL NECAB1 NEDD9 NEGR1 NEK6 NELL2 NFIA NFKB1 NFKBIA NFKBIZ NHSL1 NIBAN1 NID1 NKG7 NLGN1 NLGN4Y NLK NLRC5 NLRP3 NOVA1 NOX4 NPAS3 NPL NR1D2 NR2F1 NR3C2 NR4A1 NR4A2 NR4A3 NRIP1 NRP1 NRP2 NRXN3 NT5DC1 NT5E NTM NTN4 NTRK3 NUCKS1 NUMB NUP210 NUPR1 OGDH OGFRL1 OGN OLFML2A OMD OPRM1 OSBPL11 OSBPL1A OSBPL3 OSBPL8 OSBPL9 OSR2 OXNAD1 OXR1 P2RY8 P4HA1 PABPC1 PACS1 PAG1 PAK3 PALM PALM2AKAP2 PALMD PAM PARD3B PARG PARP8 PATJ PCDH11X PCDH18 PCDH9 PCED1B PCNX1 PCOLCE PCOLCE2 PCSK5 PCSK6 PDE1C PDE3B PDE4B PDE4D PDE7A PDGFC PDGFD PDGFRA PDGFRB PDGFRL PDK4 PDXDC1 PDZRN4 PEAK1 PEBP1 PECAM1 PELI1 PEPD PER1 PER3 PFKFB3 PHC2 PHF20 PHLPP1 PI16 PIAS2 PICALM PIEZO2 PIGX PIK3R1 PIK3R3 PIK3R5 PIP4K2A PITPNC1 PLA2G4C PLAC8 PLAC9 PLAT PLAUR PLCG2 PLD1 PLEK PLEKHA1 PLEKHA5 PLEKHG5 PLIN1 PLIN5 PLPP1 PLSCR1 PLSCR4 PLXDC1 PLXDC2 PLXNA4 PLXNC1 PLXND1 PMP22 PPARG PPFIBP1 PPM1B PPP1CB PPP1R16B PPP2R5A PPP2R5C PRAM1 PRDX1 PREX1 PRF1 PRG4 PRKAG2 PRKAR2B PRKCA PRKCB PRKCE PRKCH PRKCQ PRKD1 PRKG1 PRKN PROCR PRRX1 PRUNE2 PSD3 PSMA1 PSTPIP2 PTEN PTGER3 PTGFR PTGIS PTHLH PTK2 PTK2B PTMA PTPN1 PTPN22 PTPN4 PTPRC PTPRE PTPRG PTPRM PTPRS PXDNL PZP RAB11A RAB20 RAB27A RAB28 RAB31 RABGAP1 RABGAP1L RAD51B RALGAPA2 RANBP2 RAP1A RAP1GAP2 RAPGEF1 RAPH1 RARRES1 RASA2 RASAL2 RASGEF1B RASGRF2 RASSF2 RASSF3 RASSF8 RBFOX2 RBM39 RBMS1 RBPJ RBPMS RCAN3 RCN3 RECK REL RERG RESF1 RETREG1 RFTN1 RFX3 RGL1 RGS18 RGS2 RHOH RILPL2 RIMKLB RIN2 RIN3 RIPOR2 RNASE1 RND3 RNF135 RNF144B RNF149 RNF150 RNF24 RNH1 ROBO1 ROR1 RPH3AL RPL14 RPL39 RPS19 RPS23 RPS25 RPS27L RPS4Y1 RPS6KA3 RPS6KA5 RSPO2 RUFY3 RUNX2 RUNX3 RYBP RYR1 S100A10 S100A11 S100A13 S100A4 S100A6 S100A8 S100A9 S100Z SAMD4A SAMHD1 SAMSN1 SARAF SASH1 SAT1 SAXO1 SCARA5 SCARB1 SCLT1 SCML4 SCN9A SDCCAG8 SDK1 SEC14L1 SELENOP SELL SEMA3A SEMA3C SEMA4D SEPTIN11 SEPTIN6 SERINC5 SERPINA1 SERPINB9 SERPING1 SESN3 SESTD1 SFRP2 SGCZ SGMS1 SH3BP5 SH3D19 SH3KBP1 SH3RF3 SH3TC1 SHTN1 SIAH2 SIGLEC1 SIGLEC11 SIK2 SIK3 SIPA1L1 SKAP1 SKP2 SLA SLAMF6 SLC11A1 SLC12A2 SLC16A10 SLC16A7 SLC18B1 SLC19A2 SLC1A3 SLC20A1 SLC22A15 SLC22A23 SLC24A3 SLC25A13 SLC25A25 SLC25A37 SLC2A3 SLC38A1 SLC38A6 SLC40A1 SLC44A2 SLC4A4 SLC7A8 SLC8A1 SLC9A9 SLCO3A1 SLFN12L SLFN5 SLIT2 SMAP2 SMCHD1 SMG6 SMIM14 SMOC1 SMURF2 SNCA SNCAIP SNRK SNTG1 SNX10 SNX13 SNX2 SNX24 SNX29 SNX6 SOBP SOD2 SOD3 SORBS1 SORBS2 SORBS3 SORL1 SORT1 SP110 SP140 SPARC SPARCL1 SPATS2L SPIN1 SPIRE1 SPN SPOCK1 SPRED1 SPTBN1 SPTLC2 SQSTM1 SRGAP2 SRGAP3 SRGN SRP14 SSH2 ST3GAL5 ST6GALNAC3 ST8SIA1 ST8SIA4 STAB1 STAG1 STARD13 STARD9 STAT3 STAT4 STK10 STK17B STK24 STK3 STK32B STK4 STOM STON2 STOX2 STX11 STX7 STXBP5 STXBP6 SUGCT SULF1 SUN1 SUSD6 SV2B SVEP1 SVIL SYAP1 SYK SYNE2 SYTL3 TACC1 TAFA1 TAFA2 TANK TBC1D1 TBC1D12 TBC1D4 TBC1D8 TBC1D9 TBL1X TBXAS1 TCF12 TCF4 TCF7L1 TCIRG1 TENT2 TENT5A TES TET2 TFPI TFRC TG TGFBR2 THBS1 THEMIS2 THRB THSD4 TIMP2 TIPARP TKT TLE1 TLR2 TLR4 TMCC1 TMCC3 TMEM131L TMEM132C TMEM14B TMEM154 TMEM156 TMEM273 TMEM71 TMSB4X TMTC1 TMTC2 TNFAIP2 TNFAIP3 TNFAIP8 TNFRSF1B TNFRSF25 TNFSF13B TNFSF8 TNIK TNNI3K TNRC6C TNS1 TNS3 TNXB TOX TPCN1 TPD52 TPM1 TPM4 TPRG1 TPT1 TRA2B TRAF3IP3 TRIM22 TRIM5 TRIO TRIOBP TRMT9B TSC22D3 TSHZ2 TSPAN14 TSPAN4 TSPAN5 TTC28 TTC39C TTL TTN TUBA1A TUBA1B TUT7 TXK TXNIP TYMP TYROBP UACA UBASH3B UBC UNC13C UPP1 USP15 USP3 USP4 USP53 USP54 USP9Y UST UTY VAPA VAV1 VCAN VIM VIT VMP1 VNN2 VPS13B VPS37B VSIG4 VSIR WDFY3 WDR36 WDR86 WLS WNK1 WSB1 WWC2 WWOX WWP1 XAF1 XPO6 XYLT1 YWHAH YWHAZ ZBTB16 ZC3HAV1 ZCCHC2 ZCCHC24 ZDHHC14 ZDHHC20 ZEB1 ZFAND5 ZFHX3 ZFHX4 ZFP36 ZFP36L2 ZFPM2 ZHX2 ZHX3 ZMIZ1 ZNF331 ZNF385B ZNF385D ZNF521 ZNF804A ZNF831 ZNRF1 ZNRF2 ZSWIM6
Column: jciinsight-9-182352-s094.xlsx-Table_S3-gene

Genes (363): A2M ABCA1 ABCA6 ABCA9 ACACB ACTB ADAM28 ADAP2 ADH1B AFF3 AIF1 ANGPTL1 ANKS1A ANLN AOAH AP2A2 APOLD1 ARHGAP11B ARHGAP15 ARHGAP18 ARHGAP26 ASAP1 ASPM ATAD2 ATG7 ATP1B3 ATP8B4 AUTS2 B2M BACH1 BACH2 BANK1 BARD1 BCAT1 BCL11A BCL11B BCL2 BLK BMP2K BRCA1 BRCA2 BRIP1 BUB1B C21orf58 CAMK4 CARD11 CBLB CCDC141 CCDC18 CCND3 CCSER1 CD163 CD163L1 CD247 CD36 CD74 CD96 CDC25C CDK14 CDK5RAP2 CENPE CENPF CENPK CENPP CEP128 CIT CLEC12A CLEC7A CMKLR1 COL19A1 COL4A1 COLEC12 COTL1 CPM CPPED1 CPVL CSF1R CSF3R CSGALNACT1 CST3 CTSB CTSS CYBB DAAM2 DAB2 DAPK1 DEPDC1B DIAPH3 DIP2B DISC1 DLC1 DMD DMXL2 DNAAF9 DNM1 DOCK10 DOCK2 DOCK5 DOCK8 DPYD DTNA EBF1 ECT2 EDA EEF1A1 EMP1 EPS15 EPS8 ETS1 EVI5 EZH2 F13A1 FABP4 FAF1 FAM111A FAM111B FAM20A FANCA FANCI FCHSD2 FCN1 FCRL1 FGD4 FGF13 FGR FHIT FKBP5 FMN1 FOXO3 FOXP2 FRMD4A FRMD4B FTH1 FTL FYN GHR GNAQ GNG7 GNLY GPAM GPC6 GRK3 GTSE1 HBB HDAC9 HELLS HLA-B HLA-DPA1 HLA-DPB1 HLA-DRA HLA-DRB1 HMGB2 HRH1 IKZF1 IL7R INPP4B IQGAP2 IRAK3 ITGA4 ITK ITPR2 ITSN1 JAML KIF11 KIF15 KIF18B KIFC1 KLF12 KLRD1 KNL1 KNTC1 KYNU LAMA4 LDLRAD4 LEF1 LEPR LGMN LILRB5 LIMA1 LMNB1 LPL LRMDA LRRK2 LST1 LYN LYST LYVE1 LYZ MAF MAMDC2 MAML3 MAN1A1 MAPK10 MCTP1 ME1 MEF2C MEGF9 MELK MERTK MGAT5 MKI67 MMS22L MNDA MPPED2 MRC1 MS4A1 MS4A4A MS4A4E MS4A6A MT-ATP6 MT-ATP8 MT-CO1 MT-CO2 MT-CO3 MT-CYB MT-ND1 MT-ND2 MT-ND3 MT-ND4 MT-ND5 MTSS1 MYBL1 MYO5A NAMPT NAV2 NAV3 NCALD NCAPG NCAPG2 NDC80 NIBAN3 NKG7 NPAS3 NPL NRP1 NSD2 NUSAP1 OSBPL10 P2RY14 PAPSS2 PARD3B PARP8 PARPBP PAX5 PBX1 PCDH9 PCED1B PDE3B PDE4D PDE7A PDGFC PDK4 PEAK1 PID1 PITPNC1 PLCB1 PLEKHG5 PLTP PLXDC2 POLQ PPARG PRKCB PRKCH PRKCQ PRSS23 PSAP PSD3 PTPRC PTPRG PTPRS PYHIN1 PZP RAB31 RALGPS2 RAPH1 RBM47 RBMS3 RBPJ RBPMS RFC3 RGL1 RIPOR2 RNASE1 RNF144B RNF150 RORA RRM2 RTN1 S100A8 S100A9 S100Z SAMD3 SAT1 SCLT1 SCMH1 SCN9A SEL1L3 SELENOP SGMS1 SGO2 SIGLEC1 SIK2 SIPA1L1 SKAP1 SLC11A1 SLC8A1 SLC9A9 SLCO2B1 SLFN12L SMAP2 SMC4 SNX29 SORBS1 SOX5 SPRED1 SPTLC2 SRGAP2 SSH2 STAB1 STARD13 STAT4 STIL STK17B STMN1 STOX2 SVEP1 SYK SYNE1 SYNE2 TBC1D14 TBC1D8 TBXAS1 TC2N TCF12 TFRC THEMIS TLR2 TMEM132C TMPO TMSB4X TNS3 TOP2A TOX TPD52 TPX2 TRPS1 TTN TXK TYMP UBE2E2 USP15 VCAN VMP1 WDFY3 WDFY4 WDR76 WLS WWP1 ZBTB16 ZCCHC7 ZEB2 ZFHX3 ZSWIM6
Column: jciinsight-9-182352-s094.xlsx-Table_S4-gene

Paper: PMC11665563 (part 1 of 2)
